Gene lists read by software from the paper's tables and supplementary files (Rummagene). Names were converted to human gene symbols, whatever the organism studied; row order is not kept.

Genes (6): IL1B YES1 IL6 VCL CRP IL10
Column: main.nxml--Biomarkers
Caption: on sepsis status and on hypoxemia or mechanical ventilation are shown in Table 4, **Table 5**  Biomarkers and Cytokines According to Hypoxemia and MVCRPHypoxemiaYesNoMVPCTTNF-αIL-1IL-6IL-10IL- 8

Paper: PMC7094498
